Source: Rummagene, which extracts columns of genes from supplementary tables. Genes are given as human symbols even where the study used another organism, and not in the table's order.

Genes (8): GAPDH, GCLC, GCLM, GPX4, HMOX1, NQO1, SLC7A11, TRIM21
Column: ijms-25-03315.nxml-Table_1-Gene

Paper: PMC10970474
